Source: Rummagene, which extracts columns of genes from supplementary tables. Genes are given as human symbols even where the study used another organism, and not in the table's order.

Genes (15): ABRAXAS2, ALDH1L2, ASTN2, GRIN1, LAMC3, MZF1, P3H2, PDE2A, PPP2R2A, PTPRN2, RNF126, SLC6A18, SYNPO, TLCD1, WNK2
Column: 13098_2023_1136_MOESM6_ESM.docx-0-HGNC_symbol; 13098_2023_1136_MOESM4_ESM.docx-0-HGNC_symbol
Caption: in Additional file 4: Table S3, Additional file 5: Table S4, and Additional file **6**  Additional file 6: Table S5. The results of causal inference analysis of top CpGs with fasting plasma glucose in sensitivity analysis

Genes (16): ABRAXAS2, BICRA, CSNK1E, GON4L, MEOX2, MIPOL1, MTHFSD, PCDH7, PKP3, PRDM16, PTPRN2, SYNPO, TUBB8B, XK, ZNF516, ZNF578
Column: 13098_2023_Article_1136.pdf-7-Gene_symbol

Genes (15): ABRAXAS2, ALDH1L2, ASTN2, DRC11, GRIN1, LAMC3, MZF1, PDE2A, PPP2R2A, PTPRN2, RNF126, SLC6A18, SYNPO, TLCD1, XK
Column: 13098_2023_Article_1136.pdf-8-HGNC_symbol

Genes (77): ABRAXAS2, ADAMTS15, ADGRL1, ALDH1L2, AP3D1, ASTN2, BMP2, CABYR, CAMK4, CASZ1, CDH3, CHLSN, CNTNAP2, CRYAB, CSNK1E, DBNDD2, DRC11, EGLN3, ENTPD8, FBRSL1, FRMD1, FUT5, FZD6, GON4L, GRIN1, H1-6, HELZ2, HPCAL1, HSPB2, IRF2, KIF25, LAMA5, LAMC3, LRP11, MRPL23, MZF1, NAA60, NCOR2, NEIL1, NOC4L, P3H2, PCNT, PDE2A, PHF2, PPP2R2A, PPP5C, PRICKLE2, PRR35, PRSS27, PTPRN2, PTX4, REC8, RNF126, RPTOR, SCNN1D, SHANK2, SHOX2, SKI, SLC25A18, SLC25A33, SLC6A18, SMAD9, SUN1, SYNPO, TBCD, TICAM1, TLCD1, TNN, TP53TG5, TWIST1, VSTM2A, WNK2, WTIP, ZC3H3, ZNF263, ZNF585A, ZNRF4
Column: 13098_2023_1136_MOESM10_ESM.docx-0-Ensembl_gene_ID
Caption: analysis, 18 genes were also clustered in the Darkolivegreen module of WGCNA (Additional file **10**)  Additional file 10: Table S8. The common genes between DNA methylation analysis and gene expression analysis

Genes (73): ABRAXAS2, ADAMTS15, ADGRL1, ALDH1L2, AP3D1, ASTN2, BMP2, CABYR, CAMK4, CDH3, CNTNAP2, CRYAB, CSNK1E, DBNDD2, DRC11, EGLN3, ENTPD8, FBRSL1, FRMD1, FUT5, FZD6, GON4L, GRIN1, H1-6, HELZ2, HPCAL1, HSPB2, IRF2, KIF25, LAMA5, LAMC3, LRP11, MRPL23, MZF1, NAA60, NCOR2, NEIL1, NOC4L, P3H2, PCNT, PDE2A, PHF2, PPP2R2A, PPP5C, PRICKLE2, PRR35, PRSS27, PTX4, REC8, RNF126, RPTOR, SCNN1D, SHANK2, SHOX2, SLC25A18, SLC25A33, SLC6A18, SMAD9, SUN1, SYNPO, TBCD, TICAM1, TLCD1, TNN, TP53TG5, TWIST1, VSTM2A, WNK2, WTIP, ZC3H3, ZNF263, ZNF585A, ZNRF4
Column: 13098_2023_1136_MOESM10_ESM.docx-0-HGNC_symbol

Genes (23): ABRAXAS2, CASZ1, CSNK1E, DLGAP2, GON4L, MEOX2, MIPOL1, MRPL23, MTHFSD, ONECUT2, PCDH7, PKP3, PRDM16, PRODH2, PTPRN2, RFPL2, RFX1, SYNPO, TLCD1, TNIP2, TUBB8B, ZNF516, ZNF790
Column: 13098_2023_1136_MOESM5_ESM.docx-0-Gene_symbol
Caption: twins with both smoking, both non-smoking, and inconsistent smoking status were 19, 28, and **5**  Additional file 5: Table S4. The results of annotation to significant differentially methylated regions for fasting plasma glucose in sensitivity analysis

Paper: PMC10351111
